Paper: PMC12639131
Source: Rummagene, which extracts columns of genes from supplementary tables. Genes are given as human symbols even where the study used another organism, and not in the table's order.

Column: 41413_2025_467_MOESM6_ESM.xlsx-Sheet1-Suppl_Table_3_OA-associated_gene_set
Genes (20): MME TNFSF11 PENK SHISAL1 IGFBP1 BUB1 CEP55 CDH10 SPP1 RRM2 C4BPA CDH11 HLA-DRA SEZ6L2 COL8A1 BASP1 GJB2 CSN1S1 CDK1 KIF5C

Column: 41413_2025_467_MOESM6_ESM.xlsx-Sheet1-Unnamed_1
Genes (19): CENPF DOCK10 AMTN FAT3 ITGB2 CLEC3B MATN3 NPTX2 MYO3A GRIN2A COL2A1 TNR MMP11 RARRES1 TOP2A TMEM119 MMP19 WNT5A NPR3

Column: 41413_2025_467_MOESM6_ESM.xlsx-Sheet1-Unnamed_2
Genes (18): TMEM59L SOX11 PPP1R14C MKI67 RAMP3 ADAMTS2 CACNA1A NELL1 SFRP4 THEMIS2 FLRT2 ANLN KIF20A MMP13 INSC KCNS3 DIAPH3 SYNDIG1

Column: 41413_2025_467_MOESM6_ESM.xlsx-Sheet1-Unnamed_3
Genes (20): SNX10 TUBB3 COL3A1 TLL1 NAT2 ANPEP ARHGAP9 ASPM CTHRC1 ADAMTS14 OLFML2B IGFBP3 ECT2 RSPO2 ITGB8 ADAMTS7 ST6GAL2 CHI3L2 HMGA2 SLC9C1

Column: 41413_2025_467_MOESM6_ESM.xlsx-Sheet1-Unnamed_4
Genes (18): TNC GPR68 GRIA2 SMOC2 OGN S100A4 SERPINE2 PAQR4 SEMA3C DMBT1 NOTCH3 CRLF1 KCNN4 ENC1 NCAM1 MXRA5 TREM1 TPPP3

Column: 41413_2025_467_MOESM6_ESM.xlsx-Sheet1-Unnamed_5
Genes (19): EFEMP1 GFRA2 FNDC1 TTC9 COL1A2 PRSS23 CCND1 POSTN EPDR1 TNFSF15 CDH2 TNFAIP6 SHC4 LRRC15 CTSC MEX3D ST6GALNAC5 CCN1 FRMD7

Column: 41413_2025_467_MOESM6_ESM.xlsx-Sheet1-Unnamed_6
Genes (14): PREX2 PDGFC THY1 COL1A1 SULF1 CFI HTRA1 SPOCK1 P4HA3 DIO2 TGFBI FAP TYMP THBS2

Column: 41413_2025_467_MOESM12_ESM.xlsx-Sheet1-Suppl_Table_9_Primers_for_RT-qPCR
Genes (11): HMGB1 IL7 MMP2 CDKN1A CCL4 FGF2 TNF TCF7L2 TGFB1 CSF1 NAMPT
